Paper: PMC8886731
Gene lists read by software from the paper's tables and supplementary files (Rummagene). Names were converted to human gene symbols, whatever the organism studied; row order is not kept.

Column: Table3.xlsx-WNT_SIGNALING_PATHWAY-gene
Caption: Click here for additional data file
Genes (9): PRKACA, SKP1, PLCB3, SMAD3, CHD8, CAMK2D, CAMK2G, CTNNB1, PRKCA

Column: Table2.xlsx-TNF_SIGNALING_PATHWAY-gene
Caption: Click here for additional data file
Genes (9): ITCH, MAPK1, RELA, MAP2K1, AKT2, DNM1L, ICAM1, NFKB1, MAP2K4
